Paper: PMC12491263
Gene lists read by software from the paper's tables and supplementary files (Rummagene). Names were converted to human gene symbols, whatever the organism studied; row order is not kept.

Column: Table2.xlsx-Supplementary_Table_S2_miRNA-Gene_downregulated; Table3.xlsx-Supplemenytary_Table_S3_TF-Gene_downregulated
Genes (5): IGF2 CXCL12 ESR1 ADRA1A LIFR

Column: Table2.xlsx-Supplementary_Table_S2_miRNA-Gene_upregulated; Table3.xlsx-Supplemenytary_Table_S3_TF-Gene_upregulated
Genes (5): NEK2 ANLN RRM2 CDK1 SULT1C2

Column: Table3.xlsx-Supplemenytary_Table_S3_TF-TF
Genes (271): ZNF518B ZNF266 ZNF23 NKX6-1 ZNF229 IRX1 ZNF551 SP8 RARA POU6F2 STAT6 KLF6 EN1 ZNF92 JRKL GSC MYBL1 ZNF619 ZNF610 ZEB1 MESP1 HMX2 HES5 ZFP69 MLX ISL2 PITX1 GLIS3 HES7 ZNF75A ELF3 ZNF597 ZNF451 NR2F6 ZNF644 ZNF254 TFAM HAND2 RBAK ZNF100 BCL6 ZNF300 HIC2 HIVEP3 KLF12 ZNF705A IRF1 OLIG1 ZKSCAN3 ZFP57 ZNF83 FOXP4 FLI1 ZNF490 TRMT1 ZNF799 SOX17 FOXS1 PBX3 HOXC8 TCF3 TAL2 ZBTB49 SPIB ZBTB12 ZHX3 HOXA4 MKRN3 TSHZ3 ZBTB8B TFEC ZNF532 NR1I2 STAT3 PATZ1 CHAMP1 CDX2 ZNF391 ZNF471 SP7 HOXA7 SMAD6 MAFG SOX18 ZFPM2 ZBTB7B FOXM1 ZBTB44 ZNF121 ZNF681 ZNF589 ZSCAN5B ZBTB7A SP4 ZBTB14 ZNF425 ZNF584 ZFP3 ZNF317 CLOCK ZNF460 MAFK SOX15 ZNF483 ZNF846 ZSCAN9 PHOX2B KLF13 HOXC9 GABPA ARNT THRB KMT2C NFKB1 SP5 ZBTB7C ZNF771 ZNF783 SRY KLF3 ATMIN NKX2-6 SNAI3 EDF1 ZSCAN16 SALL4 IRX5 ZNF320 CERS2 PROP1 ZNF280C ZNF517 ZNF710 TBX2 ZNF37A GLI1 EGR4 ZNF816 ZNF44 FIZ1 MLXIP SOX7 HOXC4 HOXA2 KLF4 ETV1 SNAI1 HOXB5 ZNF701 CIZ1 ZNF148 IRF6 ZNF626 VEZF1 HEY2 CDX4 NR6A1 ZNF280B USF1 FOXI1 ZNF43 ZNF671 DNAJC2 ZNF787 HOXD10 FOXF2 ZNF319 HOXA11 ZNF829 HESX1 ZNF646 ZNF676 NR1D1 NHLH1 ZNF358 ZFP14 ZNF354C ZNF181 ZEB2 ZNF101 FOXK1 BMAL2 ZNF383 TGIF1 FOXP2 IRX3 ZNF687 IRF2 HOXA6 NEUROD4 ZNF616 KAT6B TFAP2B BHLHA15 NR5A2 KLF15 INSM1 ZNF891 PBX2 AR ZNF581 FARSA HEY1 ZNF682 ZNF335 NCOR2 ZFP37 ZFP41 NFIB HOXB13 SMARCA1 ZNF398 LBX2 ZNF208 HSFX1 NEUROG3 RAD51 SOX21 ZNF677 MAX ZNF729 ZNF283 MYC GLI2 ZIK1 ZNF837 ZNF513 ZNF549 PLAGL2 FOXR1 ZNF594 PLAGL1 ZSCAN29 SP140 ZSCAN18 CASZ1 BARX1 TFAP2A ZNF793 ZIC3 EHF ZKSCAN4 BHLHE23 ZNF627 ZNF774 TCFL5 NEUROD6 TCF4 RARB ZNF614 ZNF512B OSR2 SOX4 MAFF DBP ZNF180 FOXP3 ZNF304 MTF1 ZNF211 MIER3 ZNF442 MNT ZNF76 ZNF140 FOXF1 ZNF337 ZNF213 ZNF91 SP9 ZNF22

Column: Table3.xlsx-Supplemenytary_Table_S3_TF-TF_1
Genes (166): DLX3 ZNF831 FOXP2 TCF12 ZNF304 ZSCAN9 RAG1 GLI3 ZNF816 NR1I2 OVOL3 LBX1 DLX2 GATA4 ZNF598 STAT3 ZKSCAN3 FOXD4 HEY1 ZNF76 STAT4 TBX6 ZNF140 POU3F4 SOX2 FOXO3 KLF12 ZNF529 ELF3 ZNF180 HOXC9 NFATC1 IKZF4 HMX2 ZNF774 JUNB ZNF154 KLF15 EGR2 NKX2-2 HIVEP3 ZNF41 ZNF829 SP8 POU4F1 IRF2 ZNF33A IRF6 ZNF516 KLF11 FOXO1 SATB2 EGR4 IRX5 ZNF506 ZBTB8A ZNF610 FOXP3 ZNF442 NKX2-3 IRF1 ZNF114 GBX1 ZNF83 ZNF600 FOXF2 HOXD10 ZNF35 ZNF101 ZNF778 NR2F1 HESX1 ZFPM2 ZNF749 FOXS1 GZF1 HOXD11 KAT6B SOX17 INSM2 PAX1 ZBTB7C ZXDB ZBTB7A MYBL1 ZNF346 MLXIPL ZNF148 ZNF347 NR1H2 ZNF517 TGIF2LX ZNF627 ZNF618 HOXA1 ZNF562 JUN ZNF594 BSX RELA SREBF1 FOXK1 ZNF710 MSX1 HOXB13 BAZ2B FOXI1 CHAMP1 HOXC4 KLF17 TPRX1 TSHZ3 ZBTB22 MKRN3 POU3F1 ZNF730 NR5A1 TCF23 MSX2 DNAJC1 ZFP30 TFAM ZNF275 ZKSCAN4 SCRT2 FOXF1 RXRA ZNF219 FOXN2 ZFP57 ZBTB17 HOXB9 ZFP3 ZNF19 ZSCAN20 OLIG2 MNT ZNF394 ZNF391 FOXD4L1 ZBTB49 DMTF1 ZNF229 ZNF547 CASZ1 DLX4 GBX2 FIZ1 NUFIP1 ZNF669 NFAT5 CDX4 POU6F2 GRHL1 CIZ1 ZNF616 ZKSCAN8 HIVEP1 OSR2 ZNF746 ZSCAN21 NHLH1 PRDM5 CDX2 ZNF791 ZNF560
